Gene lists read by software from the paper's tables and supplementary files (Rummagene). Names were converted to human gene symbols, whatever the organism studied; row order is not kept.

Genes (310): GIMAP1, FAM220A, COX20, ARMC5, TPSB2, NCF1, ARHGEF17, STRN4, RPL37, TBC1D3C, RNF141, UQCRC1, ING5, NADK2, SLC25A31, FAM20B, WFDC13, OR7C1, WDR86, LTBP2, USP9X, BTBD7, HEATR5B, PLEKHB2, OPA3, KLK7, RPL23, PALM2AKAP2, LRP4, FIMP1, RAC1, SYT11, HLA-DMA, COMMD7, WARS2, ORC1, TMEM115, LPAR5, GDI2, SPATA32, RAB25, H1-7, LRRC24, RABL6, RAD50, KDM1B, AMER3, TMEM95, BUB3, ROCK2, SNX25, ERAL1, SPATA21, WEE1, OR10Q1, CLEC18C, USHBP1, DHX8, TMEM126A, INPP5F, TEKT4, MAOA, NDUFA9, MDM4, PRL, ANKZF1, ST8SIA2, CDC123, COPS5, RPS27A, ASXL3, TM4SF5, AAGAB, SLA2, UTS2R, MED4, TMED10, FAM151B, HTT, FAM8A1, LMTK3, IDE, ZNF575, PRLHR, CWC22, B4GALT7, FRK, EXOSC2, STX11, CERS6, MAGEB16, CSK, SCO2, R3HDM2, DIRAS1, ALG13, NUDT17, EEF2, SLC19A2, S100A4, RAB10, COMMD3, GLRA2, TMEM185B, PPOX, MTBP, RPL11, IFT54, FBLN5, RPL29, ZNF518B, PPP1CC, AP1M1, NOTCH1, PIK3C2A, BTD, MARCKS, TMEM53, YWHAG, ZNF317, POMT1, OR8H1, CRLF1, VGF, WDR17, FARSB, CITED2, ESYT1, HBM, HCK, RAN, RCL1, PCDH11Y, SPRYD4, SURF4, DNAH5, PPP5C, CALU, CAND1, AQP7, PSMA3, RRP12, ARF1, PPP1R15B, SS18L2, MON2, PHF11, FSBP, SLC5A7, SPEF1, HDAC3, MAPDA, POU6F2, SLC35D1, GLCE, ADAM11, BAHD1, ARHGAP35, LAMTOR5, LRRC52, TRAF5, PET117, JAM2, KANSL3, GABRB1, ZNF318, F8A1, ZNF157, DPF2, CHRNB3, SP140L, SLC35B2, YARS2, OAF, C1GALT1, ARPC4-TTLL3, H1-1, ZNF845, DQX1, MRPL36, ACSL1, SLC52A3, MSANTD1, RNF212, EFCAB7, BMP1, NAPB, ACOT1, B3GALT6, CYP2B6, PSMD7, MTA3, SHISA9, PSMD13, PDCL, HOXC11, ALB, HSPE1, TDRD10, DGKK, PSMA6, MRPL51, AARD, SLX4, RSAD1, FMO2, TMEM202, HEATR6, HS2ST1, XXYLT1, B2M, FOXR2, PUSL1, RALGAPB, DLD, TSSK1B, TPI1, CTPS1, SNRNP200, AFM, FARSA, SST, PPP6C, PRPF40A, SREBF2, SYPL2, CDH17, ZCWPW1, RABIF, FOXI1, SP1, GBP3, ARHGDIG, B3GNT3, CNPY1, GREM2, NUP107, RNF225, SKA3, HEPN1, CPN2, ANO8, TMED2, CYFIP1, TTYH2, AP1G1, FDFT1, ANKRD61, EME1, HMG20A, YY1, NET1, GTF2IRD1, PCDHA9, NCDN, ANKRD44, OR4F5, CTNNAL1, NDUFS1, LSM5, GRM4, SPPL3, CIMIP2C, HEPACAM, ZNF664, SLC22A7, KIAA0319L, ZNF534, CACNA1E, PLA2G2F, SRP14, TCEA3, DIPK2A, MICOS10-NBL1, B3GAT3, RBP7, OBSL1, SLC25A29, NDUFA2, SNAP23, POLR2L, VPS37D, EXTL3, LINGO4, EXT2, BRD3, SLC22A9, SDC1, RPL17, DCTN5, ACTR3B, RPL12, KSR2, PSMB3, C1QL4, DPM3, LDHB, SNRPD1, DGAT2, CTDSP2, NDST1, PI4KB, LRCH1, OR4D6, ZNF20, CORO7, CINP, NDUFA1, EXT1, COL2A1
Column: mmc2.xlsx-FocusedScreen_Deplete-Focused_Screen_-_Depletion; mmc2.xlsx-FocusedScreen_Enrich-Focused_Screen_-_Enrichment

Paper: PMC11840188
